Source: Rummagene, which extracts columns of genes from supplementary tables. Genes are given as human symbols even where the study used another organism, and not in the table's order.

Genes (9): ALB CDK5 EGFR EPO ESR1 MME SLC1A2 SRC TNF
Column: v1.xml-Table_2-Unnamed_0

Paper: PMC13801862
